Paper: PMC8437785
Source: Rummagene, which extracts columns of genes from supplementary tables. Genes are given as human symbols even where the study used another organism, and not in the table's order.

Column: mmc2.xlsx-Tab1-Tab1_Core_RNA_Metabolism_Library; mmc3.xlsx-Tab1-Unnamed_5; mmc3.xlsx-Tab1-Unnamed_37; mmc3.xlsx-Tab2-Unnamed_5; mmc3.xlsx-Tab2-Unnamed_38; and 6 more
Caption: See also Figure S4 and **Tables S1**  Table S1. List of genes in siRNA Libraries, related to Figures 1 and S5
Genes (276): DIS3 CPSF3 ENDOU DDX41 SETX DHX9 DDX3Y CSTF2T ALDOA DDX24 DDX21 DDX10 EDC3 PABPC5 PABPC1L2B ANGEL1 PATL1 RBM8A FASTKD1 DDX42 REXO2 ATRX PABPC4 ELAVL1 DHX33 TARBP2 PPP1R8 NXF1 SMG5 DDX25 NOCT PELO DHX36 BTG2 PIWIL4 BCLAF1 PABPC1L TNRC6A REXO5 NUDT21 NXT1 RIGI EIF4ENIF1 SMG6 EXOSC10 G3BP1 POLR2E SKIC3 DHX16 NUDT16L1 THOC1 PARN TOB2 ACIN1 DDX39A LSM8 SMG9 MSI2 CSTF3 DDX23 SF3B2 DDX53 EIF4E CLP1 UPF3A NXF2B BTG1 KHSRP DDX28 CNOT10 PCF11 RNH1 FKBP4 AGO3 PUM2 EXOSC4 ISG20 DDX49 TENT4B PIWIL3 LSM2 ALDOC NCBP1 ANG DDX4 DCP2 RNASEL DDX55 EPX EIF4A3 CNOT2 ZCCHC8 BTG4 NOB1 SMG8 ELAC1 FMR1 FCF1 INTS11 TIA1 STAU2 DDX46 POLR3A ZC3H12A ISG20L2 CNOT12 TENT2 PRKRA ERI1 AGO1 ZC3H14 DHX34 APEX1 DIS3L2 PAPOLA XPO5 DDX6 CNOT3 DDX18 CNOT1 DHX35 DDX31 CELF1 EIF4A1 TOB1 CNOT9 DIS3L DDX3X SLBP DGCR8 SWT1 PUM1 DHX32 MTREX ZFP36L1 TSNAX ETF1 UPF3B PABPC3 CNOT4 DDX39B RNGTT XRN2 SF3B1 AGO4 FASTK THOC2 DDX11 DDX52 XPOT CPSF1 DBR1 DHX38 PIWIL1 MSI1 CNOT11 DHX30 PABPC1L2A BRIP1 HNRNPD POLDIP3 NCBP2 PABPC1 DXO FASTKD5 CPSF2 DHX8 TSN POP1 GSPT1 DDX20 EXOSC3 NXF3 TENT5C TENT5B DCPS DHX40 DDX59 CASC3 AGO2 ALYREF PABPC4L PAN3 DDX50 DDX5 TENT5D DDX1 DDX51 RPP21 TUT1 UPF2 ZCCHC7 REXO4 CNOT8 ELAVL4 DHX37 EDC4 BTG3 SNRPD3 XRN1 REXO1 AEN ERI2 DDX56 SRRM1 LSM14B DDX27 MAGOHB CSTF1 SKIC2 POLR2A TENT5A PNN CNOT7 ERN1 SRP14 SNRPD1 DHX58 MPHOSPH6 TUT7 DICER1 PSMA5 NXT2 DDX47 NXF2 ZFP36 CNOT6L SNRPB TENT4A UPF1 C1D LSM1 DHX57 DDX19B RBM7 STAU1 PIWIL2 JUN CNOT6 HBS1L DDX17 SRRT INTS9 LSM14A DDX43 SMG7 TIAL1 MAGOH RNMT PABPN1 DCP1B SNRNP200 ERI3 CPEB1 NUDT16 DDX54 DROSHA CSTF2 PABPN1L GSPT2 DDX19A DDX60 SKIC8 DHX15 SAP18 DCP1A DHX29 RNPS1 TUT4 ZFP36L2 PAN2 SUPV3L1 ANGEL2 EIF4A2 SMG1 PAPOLG

Column: mmc4.xlsx-Tab1-Tab1_List_of_human_to_yeast_orthologs
Caption: 280 genes tested in the core metabolism screen, we identified 190 pairs of orthologs (**Table S3**)  Table S3. Results of overlap analysis between human and yeast screens for DSI3/Dis3 and EXOSC10/Rrp6, related to Figure 2
Genes (275): ISG20L2 PIWIL3 DHX40 EIF4A2 ERI3 SF3B1 RBM7 EXOSC3 DDX28 HNRNPD POP1 DDX43 PABPC1L2B ANGEL1 ZFP36L1 CNOT1 BTG2 NXF2 ALDOC SRP14 AGO3 SKIC2 CPSF2 ANG DCP1B TENT5D ZCCHC7 PRKRA POLR3A DDX49 DDX17 SAP18 RPP21 RNGTT UPF3A PABPC3 BRIP1 DGCR8 SNRPD1 REXO1 PATL1 CNOT6 SNRNP200 TENT5B SLBP DDX31 DDX50 EXOSC4 TENT5C DHX35 ZC3H12A PABPC1 DDX27 SMG8 TSNAX POLR2A DDX18 ERI1 DDX60 CPEB1 NOB1 TENT4A DDX20 LSM14B DDX23 RIGI DHX36 DDX6 DDX42 PIWIL4 PIWIL2 TUT7 AGO2 STAU2 GSPT2 EIF4A1 TSN CSTF2 ISG20 ZFP36L2 ELAC1 BTG3 CNOT11 PAN3 DDX10 SMG5 CLP1 DHX58 NXT2 SNRPB PAN2 DDX51 SUPV3L1 DCP2 NXF2B PABPC4 XPOT TIA1 NOCT DDX24 LSM2 RNH1 CPSF1 INTS11 TENT5A PSMA5 ELAVL4 PABPN1L ALYREF DDX52 CNOT3 PIWIL1 UPF2 UPF3B STAU1 SETX FASTK FKBP4 ALDOA DHX8 RBM8A DROSHA TNRC6A DHX57 CPSF3 ERI2 SMG1 CNOT2 DHX38 DHX15 ACIN1 THOC2 MSI2 DDX25 DDX1 CNOT8 TENT2 CNOT10 DHX37 DDX54 FCF1 DIS3 DHX16 CSTF1 DHX34 DHX9 PABPC4L ZC3H14 FASTKD5 ZCCHC8 LSM1 PABPC1L2A PUM2 DHX32 RNASEL CSTF2T CNOT9 MSI1 DIS3L PPP1R8 EIF4A3 SMG6 POLDIP3 PCF11 TUT4 CASC3 DCP1A DHX29 DDX56 SKIC3 AEN APEX1 NXF3 XPO5 INTS9 TUT1 CNOT12 DDX4 BTG4 AGO4 EIF4ENIF1 RNMT DDX46 MAGOHB POLR2E NUDT16L1 REXO5 DDX47 EIF4E DDX19B DXO DCPS MTREX DICER1 EPX PAPOLG DDX21 XRN1 KHSRP SKIC8 NUDT16 NXT1 PAPOLA DIS3L2 NXF1 G3BP1 PABPC5 PARN NUDT21 DDX3Y SWT1 LSM14A DDX53 TOB2 SMG7 UPF1 PABPC1L C1D THOC1 FMR1 SF3B2 DDX55 TOB1 HBS1L DBR1 ELAVL1 ERN1 DDX5 AGO1 PELO ATRX DDX3X EDC4 ZFP36 CNOT7 TIAL1 CNOT6L DHX33 NCBP2 GSPT1 LSM8 DDX19A SRRM1 SRRT DHX30 JUN DDX59 PUM1 FASTKD1 TENT4B REXO2 DDX39A ETF1 RNPS1 BCLAF1 DDX11 SMG9 SNRPD3 REXO4 TARBP2 NCBP1 CELF1 DDX39B PABPN1 ENDOU XRN2 ANGEL2 EXOSC10 CSTF3 BTG1 CNOT4 EDC3 MPHOSPH6 PNN DDX41

Column: mmc4.xlsx-Tab1-Unnamed_2
Genes (263): XPOT HNRNPD PRKRA TENT4A CNOT6L PIWIL4 HBS1L TUT7 DIS3L GSPT2 CNOT4 SMG6 ELAVL4 CSTF2T POLR2E NUDT16L1 TENT5D PIWIL2 SNRNP200 EIF4A3 NXF3 SWT1 FASTKD5 PABPC4 DDX51 ERI3 TNRC6A RBM7 DDX24 G3BP1 DHX32 DHX29 SLBP TOB2 LSM14A ZC3H12A FCF1 FASTKD1 NCBP2 TUT4 POLR2A DDX3X SKIC2 NXT1 FASTK DDX43 PNN DCP1A ZC3H14 DDX19B TARBP2 ERN1 RBM8A EDC4 POP1 CELF1 ALDOA ELAC1 CPSF1 CNOT8 NXT2 SNRPB MPHOSPH6 DHX16 DHX8 RPP21 SMG7 PAN2 SKIC3 DHX57 SNRPD3 RNPS1 PAPOLG DHX9 MTREX EXOSC4 STAU1 DDX11 DHX34 DDX41 DHX36 CNOT3 BTG4 SRRM1 PABPC4L PUM2 THOC2 DDX23 PCF11 TSNAX PATL1 CNOT1 DDX39B CNOT7 AGO1 DHX38 RNMT TENT5C ISG20L2 RIGI CSTF1 DHX30 ISG20 NUDT16 ENDOU TENT4B RNGTT EXOSC3 SKIC8 DCP2 PABPC1L DDX50 EIF4A1 BTG2 CPSF2 NOCT DDX19A JUN DDX17 ZCCHC8 LSM14B BRIP1 DDX1 EIF4ENIF1 SMG1 EDC3 UPF3A TIA1 RNASEL CNOT10 DHX33 PABPC1L2A ERI1 PABPC1 DDX25 TIAL1 DROSHA SAP18 DHX37 SRRT CNOT11 ALYREF DDX56 CNOT12 TOB1 DDX39A TSN PABPN1L DDX20 DDX49 LSM8 DDX53 DDX4 ELAVL1 NXF2B PAPOLA STAU2 RNH1 PSMA5 CNOT2 CNOT9 DDX54 PARN LSM2 MAGOHB PIWIL1 REXO2 DHX35 PUM1 FMR1 SUPV3L1 TENT5A DDX28 GSPT1 INTS9 EIF4E PABPC5 UPF1 CPSF3 DICER1 SETX DHX58 DDX59 FKBP4 UPF2 REXO1 DDX46 SMG8 DDX6 DCP1B DIS3L2 CSTF2 NUDT21 SRP14 ERI2 TENT5B CNOT6 DDX60 DDX5 PAN3 AEN XRN1 POLR3A DHX40 CPEB1 BTG3 PIWIL3 XPO5 NXF2 XRN2 DCPS DDX18 SF3B1 REXO5 MSI1 AGO2 KHSRP ZFP36L1 DDX10 DDX31 EIF4A2 DDX21 DDX55 DDX47 DDX52 DGCR8 ZFP36 SNRPD1 APEX1 CLP1 PELO DDX27 DDX42 DDX3Y DXO ETF1 UPF3B AGO4 REXO4 DIS3 NCBP1 ALDOC ACIN1 ZFP36L2 EXOSC10 INTS11 PABPC1L2B LSM1 MSI2 ANGEL2 DBR1 NXF1 POLDIP3 CSTF3 NOB1 ZCCHC7 DHX15 SMG5 PABPN1 SF3B2 ATRX ANGEL1 PPP1R8

Column: mmc4.xlsx-Tab2-Unnamed_1
Genes (188): FCF1 CNOT3 REXO1 ETF1 SKIC3 HNRNPD PABPN1 TIA1 DDX17 DIS3L2 PABPC1L SNRNP200 SF3B1 NCBP1 PABPC1 XPO5 RBM7 ZFP36L1 XRN1 DDX39B NOB1 DDX52 DHX36 CNOT2 DDX19B UPF3B EIF4E SKIC2 DDX31 SMG1 DXO REXO4 UPF3A ISG20 DDX54 ZC3H14 DHX8 NOCT NXF2 DDX49 ALYREF ZFP36 PABPN1L PUM1 CNOT7 DHX38 NCBP2 AEN HBS1L DDX23 PAN2 UPF2 G3BP1 XPOT THOC2 DCPS SUPV3L1 LSM2 NXF2B LSM14B DDX6 RNMT ELAVL1 SMG6 XRN2 CNOT1 ELAVL4 DDX11 NXF1 DIS3 ZFP36L2 CPSF3 SNRPD3 C1D DDX28 DDX43 RNGTT PAPOLG RBM8A DHX34 DIS3L POLDIP3 DHX9 DDX21 SMG5 CNOT4 LSM14A CPSF2 DHX33 LSM1 CPSF1 PCF11 PABPC5 SNRPD1 POLR3A DHX37 DDX20 DDX42 MPHOSPH6 RPP21 SKIC8 PATL1 REXO5 DDX19A CLP1 SF3B2 DROSHA DDX3X PABPC1L2A DCP1A DDX46 PABPC4L SETX DHX30 TENT4B BRIP1 PELO PABPC1L2B CNOT9 DDX1 GSPT1 EXOSC10 DDX55 PAN3 NXF3 POP1 ACIN1 ANGEL2 DDX10 ERN1 ZCCHC7 DCP2 ISG20L2 ATRX DDX51 EIF4A2 SNRPB POLR2E GSPT2 UPF1 REXO2 SRP14 MTREX DDX5 TNRC6A PAPOLA INTS11 CSTF2 DDX39A APEX1 CNOT6 CNOT8 JUN FKBP4 EIF4A1 DHX16 DHX15 DBR1 EXOSC4 PSMA5 DHX35 DDX47 EDC3 DDX59 DHX57 EXOSC3 PABPC4 DDX24 PABPC3 PUM2 DDX27 DHX40 CSTF2T DDX56 CNOT6L SMG7 CSTF3 POLR2A DDX18 DDX3Y EIF4A3 DHX32 DDX25 DCP1B SWT1 LSM8 DHX29 TENT4A
